Paper: PMC6430658 (part 4 of 4)
Source: Rummagene, which extracts columns of genes from supplementary tables. Genes are given as human symbols even where the study used another organism, and not in the table's order.

Column: NIHMS1515442-supplement-Sup_Table_1.xlsx-All_Peptides_Average_and_SD-SYMBOL
Caption: reactivity in HLRCC cells leading to the quantification of 1170 cysteine residues (Fig. 2c, **Supplementary Dataset 1**)
Genes (804): FUBP1, CAP1, SEC13, EIF3L, PSMD1, SH3GL1, TKT, RUVBL2, GEMIN4, KPNA4, SLC25A5, SGTA, ARF4, ARCN1, SDAD1, DHX9, ACO2, RAN, ACTR10, ILF3, GLOD4, HIBADH, GRSF1, HNRNPF, TJAP1, RPL27A, SART1, P4HA1, PSMA2, SMARCC2, PXN, SUCLG1, NIT2, SQOR, RPL34, HAT1, IST1, P4HB, ACADSB, CPOX, UCHL1, MPP1, VAT1, GFUS, PLRG1, CRKL, GLRX2, MAT2A, IMPDH2, SNX8, NIFK, AKAP8L, PPME1, PFKP, GNB4, RBM22, TK2, TSFM, STRAP, ACSL4, CTTN, CSNK2B, UQCRC1, RPS21, UBE2M, RPL4, GLUD1, COXFA4, PSAP, AKAP12, GRPEL1, PSME1, GON7, DUSP3, GFPT1, RPL13A, SUCLG2, CSRP1, FHL2, EIF5, PMPCB, PLIN3, KPNA2, SLC25A11, COPS4, PGLS, UBE2I, DNAAF10, SNRPD2, GET3, WDR12, RPL12, ALDH5A1, PCK2, ACAT1, GAPVD1, SRP9, S100A11, RRP1B, TMPO, CCT7, BCKDHB, HEBP1, NTPCR, TXN2, UBE2V1, SNX1, LYPLA2, MYL12B, PPA2, POLR1G, ALDH18A1, PSMA3, SAAL1, YWHAQ, UBA2, TAGLN2, LAMC1, MRPS17, VARS1, SYNCRIP, TARS1, RPS11, ACSF2, TPT1, MGST1, EIF3J, RAD21, NUTF2, CBX3, STIP1, HADHA, IPO7, FAHD2B, PNP, PPA1, COMMD8, CNN2, GBA1, YWHAZ, NES, MDH2, TPRKB, ERO1A, VDAC1, LIN7C, WDR18, TUBA4A, CPSF1, PSMD12, DNM1L, ERP29, SEC31A, LRPPRC, RPS16, MTFMT, UMPS, BOP1, RBBP4, RPL7, SPTBN1, TRIM33, POLR2I, CLASP1, RPS3, DNAJC2, PES1, IDH3B, SRI, ACTN4, SRPRB, EEF2, TWF2, MT2A, RAB29, TLN1, SNRPF, PSMB8, CCNB2, DDX52, BUB3, HNRNPD, MTA1, CELF1, HUWE1, PPP1R18, PCNA, GNB2, DARS1, OGA, HSP90AB1, NARS1, RPL30, MRPS6, ELOC, RRM2B, CAPNS1, RPE, MRPL18, REEP5, HNRNPA2B1, GUK1, ERAP2, PCBP2, GRB2, HSD17B10, PSMD5, DLD, PLA2G15, PSMB7, TNPO1, ARPC4-TTLL3, MCCC2, OXCT1, RHOC, SEH1L, TXNDC5, RNF2, GATAD2B, HIBCH, PSMG4, SPR, EIF3CL, PSMB3, HNRNPH1, PCMT1, HSPA8, VIM, NIT1, NOCT, DLG1, PDHA1, ACTR2, MIF, PSME2, PLOD3, THOC6, PDSS2, ATIC, ACTR1A, NCBP1, MAP1S, THUMPD1, LCP1, PTCD3, NOC2L, NELFCD, TIPRL, PPP2CB, PSMD13, ATP5PO, PGM2, SMARCC1, TRAPPC4, RNPEP, PRPSAP2, AKR1B1, SQSTM1, HSPH1, HSPD1, PTAR1, RAC2, GLRX5, TBC1D13, PODXL, SARS2, NAMPT, NUDCD2, SCLY, PAFAH1B1, MRPS12, PLS3, MT-ND3, DYNLL1, NUDT8, CCT8, DDX19A, PYURF, ASNS, ANXA2, IRS2, RPS12, CRTAP, CSE1L, APRT, GCSH, HYOU1, ISOC2, DESI1, IL17RA, RNH1, RUVBL1, SNU13, YWHAE, MED29, SNX6, TRMT112, CCT6A, NUP58, IQGAP1, CAST, RPS20, PPP1CC, RRP8, PLEC, MGST3, PSMA5, CTSB, AHCY, DENR, ACLY, PSMD11, GCA, PPP4R2, DSTN, PSMC4, EIF4G1, DNPEP, TES, SH3BGRL3, LTA4H, THOC7, PML, STK24, GGA2, PEBP1, NFU1, HPCAL1, PFAS, FAHD1, PGP, NUP85, AK2, PLOD1, CLIC4, PEPD, RTRAF, WDR1, RARS1, RBM27, ECHS1, CFL1, RDH11, RPA3, ARPC1B, OAT, PEX19, ANXA7, HSPA9, MAGEA1, DCXR, USP10, RFC3, USP14, NCBP2, DYNC1H1, POLA2, ACAT2, PDCD6IP, HNRNPK, RCL1, SUCLA2, TXNDC17, PNN, SERPINB6, GLS, MCM3, PAICS, CAB39, SYNPO, EFHD2, HSPA4, TWF1, AP1S2, COPG1, NAA10, EXOSC6, PRPF19, TRIM25, CCAR2, POFUT1, GPS1, PPP2R1A, GOT2, AHNAK2, PITPNA, SNRPE, NDUFAB1, COPB2, NAA20, CPNE1, CAPN2, ASS1, AP1B1, LYSMD2, PDCD4, SP100, SPTBN2, ACTL6B, MACROH2A1, NOP58, EXOC1, WDR45B, NUP214, TSLIG3B, ZNF148, AFAP1L2, XPO1, EEF1G, ZWINT, BAG3, HNRNPL, GSTK1, VCP, ETHE1, CAND1, ATXN10, NUBP1, GSR, FARSA, ACSL3, WARS1, MYL6B, EIF3M, ZC3HAV1, EXOSC3, EIF3D, DBN1, DCTN6, PDIA3, TALDO1, PPM1G, ECI1, RPS27A, COLGALT1, CLIC5, BPNT1, SYMPK, PSAT1, DHX15, APOBEC3C, IDH3A, DDX3X, MDH1, MGMT, VDAC2, TXNDC12, SRSF1, HNRNPA3, LAP3, ILKAP, PRMT1, GATAD2A, TUBA3D, SF3B5, TRAP1, RIF1, PTGR1, YWHAB, NDRG1, MRPL33, SAFB2, ACADVL, DCTN1, TIAL1, LRRC47, RPS8, LDHB, GART, ZC3HC1, RPL28, SCAF11, DDA1, MCM5, GMPS, RPSA2, CCT5, HCFC1, MAPKAPK3, HK1, GSTO1, KHDRBS1, NAA15, PSMD8, ACTN1, LARP1, ATP6V1A, ACTR3, PHLDA3, RPS23, AGFG1, CTSC, MAPRE1, ATP5F1E, ESD, HDGF, IPO4, AP2M1, DUT, MRPS7, PPFIBP1, DDAH1, AKR1C3, SLC3A2, PSMC2, TRAPPC3, ADD1, PIN1, DGUOK, PPIA, TRAPPC5, CBX5, COPA, FKBP4, OSBPL10, CPSF4, TCP1, MACROD1, KHSRP, COPE, RAI14, CAMSAP2, DSG2, UCHL5, EZR, EIF3G, SNF8, HNRNPDL, ECI2, RFC5, COMMD6, TXN, EIF2S3, RACK1, XRN1, PAPSS2, ABLIM1, NASP, PSMC6, MKI67, TARDBP, YARS1, ELOB, NUP62, ARHGEF2, PYCR1, ARFGAP3, CLIC1, GSTP1, INF2, GNB1, TTC1, HNRNPM, SFN, IDH2, ADA, ANLN, IPO5, EIF3A, ETFA, LYPLA1, NUP93, COPS6, TIGAR, FDXR, QPRT, HPRT1, UBE2K, SRP72, AARS1, EXOSC4, LPP, PSMA4, ARK2N, NUDC, GOLPH3L, TOR1AIP1, CDC42, ALDH7A1, TUFM, TPM4, PGD, COPS5, NPEPPS, ALDOA, CORO1C, PUF60, LARS1, PCBP1, SKIC8, CSTF2T, PSMA7, DRAP1, MCM7, PSMD6, AP3D1, VPS28, GCDH, CYRIB, METAP1, AP2B1, DCBLD2, NLN, S100A3, RPL24, PGAM1, RANGAP1, FDFT1, PGK1, HNRNPU, PSMB5, NUP155, SMN1, OLA1, HSPA4L, ATP6V1B2, AHCYL1, RB1, RPL11, POLR2F, IDH1, EIF4G2, PRKDC, ENO1, MYH9, MAT2B, LONP1, MNAT1, LGALS1, MAPKAP1, PITPNB, BRK1, PSMB2, FOXK1, GIGYF2, ADSS2, FKBP8, CNN3, ZC3H14, VPS26C, SMARCA5, SEC24C, RPL10A, BZW1, POLR2G, MMAB, ZW10, GRWD1, RPN1, SHMT2, PSMC5, ZNF346, LGALS3, NUDCD1, EDC3, CUTC, PSMD4, RPS28, RPL14, PSMA6, FASTKD5, ACAA1, CSNK1A1, DDTL, PKM, RPL23, TSEN15, PTK7, ARMC8, RPS2, HNRNPR, EIF2A, NNMT, PHGDH, S100A2, UBE2D3, MAP2K2, UPP1, SEC24A, NACC2, FH, GDI2, PRDX6, RNF213, OXSR1, RPL36, ISCU, CLIC2, ACAA2, SMS, ILK, AIMP2, FLII, RING1, NDUFAF5, CCT3, PRKAR2A, EEF1A1, ACBD3, VPS35, TPI1, PUM3, OTUB1, AGFG2, IDH3G, PTGES3, SSU72, PRMT5, CAPZB, LRRFIP1, LMNA, PRPF4, IARS2, GAPDH, FTO, EDC4, SNRNP200, RPS27, ETFB, POLR1E, YARS2, YWHAG, C17orf75, ARPC2, RPS6, DENND4C, PGM2L1, RPL10, PSMC1, POLR1B, NHP2, PCCB, ELL, PSMB1, MAP4, SPC25, CLTB, ANKRD17, UBA1, EPRS1, ADH5, ACTB, ADK, VASP, NTMT1, CCT4, TBCE, CPSF3, EIF3H, RPS17, CSTF2, SHMT1, PABPC1, ATOX1, ME1, GNL3, NUP98, NSUN2, FAH, TXNRD1, WBP2, KPNB1, MYO1C, FLNB, TPX2, PTBP1, ATP5PD, UBA3, MMAA, RPL32, GNG12, MOB4, RPLP0, CCNH, HSP90AA1, PSMD2, BLOC1S3, HSP90B1, PRDX5, COMTD1, EIF4E, MSN, RPS5, HMGCS1, NELFA, HADHB, NOP56, LDHA, ERAP1, ANXA1, PAGE1, AHNAK, ECHDC1, F8A3, PSMD9, UQCRC2, RIMOC1, YWHAH, PHF5A, DDX5, CHMP5, DPYSL2, EIF6, FHL1

Column: NIHMS1515442-supplement-Sup_Table_1.xlsx-Peptide_Found_in_2_Replicates-SYMBOL
Caption: reactivity in HLRCC cells leading to the quantification of 1170 cysteine residues (Fig. 2c, **Supplementary Dataset 1**)
Genes (554): COMMD6, NAA15, FH, PRMT1, EXOSC3, LYPLA1, CCT8, EEF1A1, PRKDC, TIGAR, EIF3M, TMPO, AP2B1, NTPCR, ELOB, CCT5, PITPNA, RPS2, ACSL4, RPL32, CAP1, LARP1, PTGR1, EFHD2, PSMB8, NUP58, PYURF, GAPDH, PSMA6, UBA2, SPC25, RPE, YWHAE, ALDH18A1, USP10, PNN, GSTO1, GATAD2A, PPFIBP1, RPL36, TXNDC17, VPS28, ETFA, ZWINT, HPCAL1, CYRIB, YWHAZ, DDX52, PLA2G15, UPP1, P4HA1, REEP5, CSNK1A1, PSMD12, SRI, SEC13, PDCD6IP, CSRP1, RPL12, MYL6B, S100A11, METAP1, ETFB, CRKL, SYNCRIP, SLC25A11, PAGE1, RFC3, EEF1G, DDAH1, CNN3, PSMB2, EIF3CL, CLIC5, HNRNPK, NELFA, KHSRP, ACTR2, SNX1, GLUD1, PSMD8, PSMD13, MCM5, GUK1, PYCR1, TXNDC12, HNRNPH1, UBE2M, GATAD2B, LMNA, PSMD1, AKAP12, PKM, HSPA9, MTA1, CBX3, TPI1, MYO1C, MT2A, PEBP1, FASTKD5, TSLIG3B, CCNH, PLOD3, SNRPF, SGTA, YARS1, PCBP1, PSMB7, CCT7, SNRPD2, DYNC1H1, CAST, LAP3, EZR, AK2, PPP2CB, GON7, RHOC, IDH2, SLC3A2, ZC3HAV1, IARS2, SQSTM1, AP1S2, DESI1, UBE2D3, HSP90B1, OXCT1, NIT2, TALDO1, XPO1, TRIM25, HNRNPD, NELFCD, NUP214, PAFAH1B1, EIF2S3, ARK2N, RUVBL1, DHX9, GNB2, PPP2R1A, PSMD2, AARS1, CLIC1, RPL10, HIBADH, PSMA4, ACSL3, CSTF2, DLD, PFAS, MAT2B, PRDX5, BCKDHB, ATP5F1E, RPSA2, PGP, NDUFAB1, GLS, MYH9, OXSR1, DCTN6, MDH1, RPS20, SYMPK, MCCC2, UQCRC2, PSMC4, ACAT2, HK1, MKI67, ASS1, AHCYL1, GCSH, NUDCD1, TRAP1, RPS8, RPL30, EIF3L, PLEC, YARS2, BZW1, RPL24, RPL34, TUBA3D, CNN2, BLOC1S3, RPL14, OGA, DCXR, COPE, ERAP2, HSPD1, DCTN1, SRPRB, RAN, UBE2V1, PDSS2, TRIM33, POLA2, PABPC1, ACAA1, PCK2, LCP1, GET3, TCP1, NOC2L, CAPNS1, PSMD5, LTA4H, ILKAP, ETHE1, COPS6, MRPL18, SNX6, RPL23, VASP, CCT4, AP3D1, DUT, YWHAQ, ERAP1, DSTN, POLR2G, ACTR10, LRPPRC, ERO1A, MRPS6, NOP58, THUMPD1, DYNLL1, ECI1, SHMT2, HAT1, ACTB, HNRNPL, TKT, SART1, MYL12B, IQGAP1, ENO1, SHMT1, DSG2, LYSMD2, PSMD6, GSTP1, SCLY, TTC1, NAMPT, ATP6V1A, STIP1, EIF6, PNP, EIF3A, ARCN1, DPYSL2, COPG1, ACADSB, WBP2, PRDX6, GEMIN4, MSN, SMARCC1, TLN1, TAGLN2, RAC2, ATP5PO, RBM22, MGST1, PSMB3, CLIC4, SDAD1, PGAM1, SRP9, GSTK1, TIPRL, ACADVL, GOT2, CSNK2B, PLOD1, MOB4, PDIA3, ARF4, HNRNPF, AIMP2, QPRT, PSMA3, AKR1B1, SUCLG1, SNU13, MIF, PSME2, PLIN3, DDX19A, GMPS, PIN1, CBX5, SARS2, DARS1, RING1, NNMT, PCCB, CPSF4, UBE2K, ALDOA, HSP90AA1, ZC3HC1, PPIA, NUTF2, HPRT1, YWHAG, EEF2, EDC3, LIN7C, DDX3X, NDRG1, TWF1, RIMOC1, NUBP1, LGALS1, MACROH2A1, IDH3B, APOBEC3C, RPS6, STRAP, NIT1, PSAT1, ACSF2, SPTBN2, RPS27, CCNB2, EIF2A, CLIC2, HSPA8, RPL13A, SUCLG2, ACAA2, OTUB1, MAP4, CORO1C, VIM, GRWD1, BPNT1, ECHS1, HDGF, APRT, PSME1, OLA1, DDA1, ACLY, PSMC6, SRSF1, CPNE1, AHNAK, HNRNPA2B1, TUFM, MAP2K2, PGLS, LGALS3, FDFT1, PMPCB, KPNA4, EPRS1, PSMA7, SAFB2, EIF3J, UQCRC1, RPS28, RACK1, MDH2, PLRG1, ELOC, RARS1, PCBP2, NASP, RBBP4, UCHL1, P4HB, NOP56, TBCE, RANGAP1, VAT1, CCT3, HNRNPM, IDH3G, TUBA4A, PITPNB, PPM1G, FARSA, TJAP1, RPL28, TARS1, TNPO1, SLC25A5, COLGALT1, ATIC, PHF5A, HSPA4, PSMC5, STK24, IST1, NUP98, DRAP1, OAT, DENR, NTMT1, ARPC2, TSEN15, RNF2, CCT6A, MGMT, TXNDC5, GLRX5, KPNA2, EXOSC4, PSMA5, PRMT5, EIF3G, RAI14, TBC1D13, COPS5, CTSC, RPLP0, PSMB5, COPS4, DNPEP, ACTN4, DDTL, PGK1, SPR, NUDC, PTK7, HIBCH, ACTR3, AFAP1L2, PPA1, AHCY, UBA3, EIF3H, USP14, MMAB, BRK1, LRRC47, PCMT1, PGD, VPS35, PUF60, MCM3, PTBP1, TPM4, GNG12, PTGES3, ACO2, NAA20, SCAF11, RPS16, PML, TARDBP, ANXA2, TIAL1, PSMC2, MGST3, DUSP3, NACC2, CLASP1, HEBP1, ARPC1B, GFPT1, GNB1, RPS27A, ADH5, UBE2I, ILK, PPME1, RRM2B, GCA, CSE1L, HSD17B10, ZNF346, WDR12, AGFG2, HSP90AB1, SF3B5, HADHB, LYPLA2, PEPD, RPA3, PPP4R2, NHP2, ECHDC1, GCDH, PPP1CC, RPS11, NUP155, RPS12, ACAT1, PSMG4, HSPA4L, GSR, GRPEL1, PXN, WDR1, FLNB, PSMD11, YWHAB, SERPINB6, RPS21, YWHAH, DBN1, CFL1, PGM2, ARPC4-TTLL3, RPS5, RPL27A, MAGEA1, FLII, PSMC1, BUB3, FDXR, LONP1, GLRX2, RPS3, PLS3, RAB29, LDHA, HNRNPDL, EIF3D, GGA2, NIFK, IPO5, GLOD4, HNRNPR, CAND1, PDHA1, SAAL1, UMPS, ATP5PD, PCNA, HCFC1, TXNRD1, SFN, HSPH1, LDHB, RPS17, PAPSS2, TRAPPC4, CCAR2, WDR18, ATP6V1B2, RB1, RPL4, IDH1

Column: NIHMS1515442-supplement-Sup_Table_1.xlsx-Peptides_with_SD_quarter_of_R-SYMBOL; NIHMS1515442-supplement-Sup_Table_1.xlsx-Peptides_with_Corrected_Ratios-SYMBOL
Caption: reactivity in HLRCC cells leading to the quantification of 1170 cysteine residues (Fig. 2c, **Supplementary Dataset 1**)
Genes (482): RPS16, PLOD3, GLRX2, PSMA3, RIMOC1, NTPCR, UQCRC1, EIF2A, CAP1, NHP2, NUP98, OGA, RPS11, NAMPT, PRMT5, DHX9, MT2A, SNRPD2, TXNDC5, PLS3, VPS28, MGST3, RPL10, EEF1G, GATAD2A, SNX1, GSR, AARS1, PAGE1, PSMC2, UBE2D3, ATIC, RPL24, ELOC, ACSF2, ACSL3, PGK1, LYPLA1, ZC3HC1, LGALS3, BLOC1S3, HSPA4, COPS6, CAPNS1, EIF3J, CPSF4, PSMD12, TIGAR, RPS17, VPS35, CRKL, CCAR2, DESI1, REEP5, POLR2G, ACAT2, ARCN1, RPS27A, EEF2, ACAT1, CAND1, GFPT1, PPP2CB, CLIC4, PYURF, PABPC1, PSMA6, HNRNPDL, HSD17B10, ATP6V1B2, DARS1, CAST, RPL28, LIN7C, LYPLA2, ECHS1, LYSMD2, UCHL1, ADH5, PCMT1, PGAM1, RNF2, S100A11, ARPC2, CPNE1, CLIC5, SNU13, ATP5F1E, PSMA5, TPI1, LGALS1, NOC2L, AFAP1L2, TUBA4A, TRAP1, COPS5, ATP6V1A, EIF3H, GRPEL1, NACC2, NAA20, CTSC, RPL12, PSMC5, HDGF, ACTN4, RPSA2, LRPPRC, HNRNPH1, COLGALT1, GMPS, IQGAP1, PLA2G15, BZW1, EIF3D, UPP1, NAA15, ACAA1, TXNDC17, PUF60, PSMB5, XPO1, EPRS1, USP10, ACTR10, DDX3X, SPC25, RBM22, ACADSB, GON7, DDTL, ACLY, IDH2, EIF3G, RPS6, RPS5, WBP2, GET3, PSMA7, MAP2K2, PCCB, PPFIBP1, ATP5PO, GSTP1, HNRNPM, RPL13A, SHMT1, CBX3, LRRC47, GLRX5, KHSRP, PLEC, EIF3L, PRMT1, NELFCD, RPL30, TALDO1, TPM4, HSPA9, ENO1, IPO5, AKR1B1, DYNLL1, TUBA3D, SGTA, TJAP1, MGST1, TARS1, RRM2B, PSMA4, OXCT1, CCT4, RPL36, PGM2, IST1, HPRT1, SLC25A11, UBE2K, SEC13, VIM, FASTKD5, MAP4, AP3D1, PPME1, DCXR, ECHDC1, DPYSL2, PSMC1, UBA2, CORO1C, SLC25A5, DENR, PXN, RAN, MDH2, PSMD13, FARSA, HNRNPD, GNB2, SNX6, CLASP1, RPL27A, HSP90AB1, TBCE, BRK1, AP1S2, GCDH, GLOD4, COPG1, IDH1, HSPH1, PSMC4, EIF3M, GRWD1, STRAP, GGA2, CYRIB, LDHB, RACK1, SRP9, LTA4H, TXNDC12, EIF2S3, CSRP1, RPL23, ACSL4, RARS1, HSP90B1, SARS2, SPTBN2, PTK7, MMAB, PSAT1, SMARCC1, SUCLG1, CCT5, EXOSC3, SERPINB6, DDAH1, HNRNPR, RAC2, ZC3HAV1, ARF4, TCP1, PTGES3, NOP56, ERO1A, PPP1CC, DUSP3, FLNB, PSMD1, NUP58, TIPRL, BUB3, RPS28, RPS21, DDX52, DNPEP, NTMT1, LMNA, PCNA, TXNRD1, SRI, TMPO, RPL4, DRAP1, SNRPF, UBE2V1, BCKDHB, ELOB, VASP, TKT, HK1, RPL34, CSNK1A1, EIF3CL, PSME1, P4HB, PSMD5, RPS2, PYCR1, SFN, YWHAE, PSMB2, PCK2, PSME2, WDR1, RPLP0, TBC1D13, NDRG1, PLOD1, MYH9, TAGLN2, PPP2R1A, MYO1C, CCT8, HIBADH, NUP214, GUK1, P4HA1, GCSH, ILKAP, GOT2, GSTO1, EEF1A1, GLUD1, PSMC6, NUTF2, RBBP4, AP2B1, PRKDC, PPIA, TUFM, RANGAP1, PSMD6, ACTR3, MCCC2, ANXA2, DSTN, FLII, ERAP2, COPS4, PITPNB, MAT2B, GLS, NOP58, YWHAQ, AGFG2, MYL12B, ZNF346, COPE, TNPO1, IARS2, LONP1, ETHE1, CSTF2, CCNH, MTA1, MSN, OXSR1, MOB4, PGLS, PEBP1, AHCYL1, HADHB, TTC1, OLA1, SRPRB, SUCLG2, PRDX6, NUBP1, HCFC1, EIF6, CNN3, PPM1G, RPS8, HSPA4L, SHMT2, RAB29, CCT7, HSPA8, ERAP1, PITPNA, DUT, PML, METAP1, MGMT, CCT6A, LAP3, HNRNPL, PSMD11, GNB1, UBE2M, RPS27, PSMG4, RING1, APRT, PFAS, PSMB7, CLIC1, SF3B5, PLIN3, ECI1, HAT1, HNRNPF, NUDCD1, MRPL18, RPL14, HNRNPK, PAFAH1B1, MACROH2A1, ALDOA, TWF1, GCA, DLD, ARK2N, UBE2I, ASS1, PSMD8, MYL6B, RPS3, PNN, TRIM25, YWHAH, MIF, THUMPD1, MRPS6, MDH1, HPCAL1, AHNAK, FDXR, AIMP2, OAT, CLIC2, CBX5, GAPDH, DBN1, POLA2, EZR, YWHAG, RPA3, KPNA2, MKI67, AKAP12, PDHA1, PNP, PCBP1, PRDX5, NNMT, DCTN6, PDIA3, ACTB, TARDBP, GSTK1, APOBEC3C, ETFA, UQCRC2, ACO2, CCT3, CNN2, HSPD1, HNRNPA2B1, HSP90AA1, SLC3A2, AHCY, ATP5PD, CSE1L, PDCD6IP, RPS20, PTBP1, ETFB, TRIM33, TRAPPC4, PSMB8, SAFB2, LCP1, EIF3A, VAT1, ACTR2, DDX19A, OTUB1, YWHAZ, YARS2, RPS12, NIT2, PEPD, GNG12, PCBP2, ACADVL, QPRT, PIN1, PGD, UMPS, PGP, COMMD6, TSLIG3B, PSMB3, PMPCB, PLRG1, RPL32, PKM, LDHA

Column: NIHMS1515442-supplement-Sup_Table_1.xlsx-FH-DMF_Overlap-SYMBOL
Caption: reactivity in HLRCC cells leading to the quantification of 1170 cysteine residues (Fig. 2c, **Supplementary Dataset 1**)
Genes (254): CCT4, MSN, DPYSL2, GLUD1, HSPD1, PCMT1, EIF3H, NUP98, PEPD, CCAR2, HSP90AA1, PDCD6IP, RPS27, YWHAG, MDH2, GLRX5, CLIC5, MDH1, ARPC2, RPS2, YWHAQ, PITPNA, MACROH2A1, NOC2L, PCK2, OGA, HIBADH, PRKDC, AHNAK, NUDCD1, GAPDH, P4HB, ATP5PO, METAP1, RNF2, RPS28, MYL12B, PXN, HNRNPA2B1, NHP2, GSTO1, TIGAR, UBE2D3, LRRC47, CNN3, MAT2B, TUBA4A, ECHS1, SUCLG2, EEF1G, NTPCR, PKM, AGFG2, ACAA1, MYH9, HPRT1, USP10, RPS11, RING1, CBX5, PEBP1, ACAT2, DSTN, RPL32, PSMC6, RPL36, RPL24, TCP1, RPL30, MGMT, ACTN4, LAP3, HNRNPK, PPIA, EEF2, NAMPT, ACADVL, IDH2, GOT2, CSE1L, RPS12, SGTA, MAP4, PLEC, RPL34, HSP90B1, CBX3, HNRNPL, TXNDC5, PPP2CB, CNN2, ACTB, CLIC1, MMAB, PITPNB, HSPH1, PSMD1, GMPS, RPL4, DNPEP, EEF1A1, SEC13, MYL6B, SNRPF, NOP56, PLS3, ZNF346, CCT6A, ZC3HAV1, CYRIB, XPO1, TXNDC17, RPS21, UBE2I, CLIC4, ATP6V1B2, DCXR, RPS5, RPS17, CRKL, TPM4, RPL23, GCDH, PDIA3, BUB3, CCT5, HSPA4, PGLS, TNPO1, TUBA3D, CAPNS1, DHX9, RPL27A, CAP1, S100A11, PNN, NNMT, EZR, UQCRC2, WDR1, PSME2, PCBP2, LYSMD2, YWHAZ, APOBEC3C, PGK1, PSMD8, VIM, MAP2K2, OXSR1, TPI1, LCP1, TSLIG3B, CSRP1, SRP9, REEP5, RANGAP1, EIF2S3, TARDBP, HNRNPH1, HSP90AB1, AP3D1, ACLY, HCFC1, LIN7C, TIPRL, TARS1, RACK1, NUP214, HNRNPF, GSTP1, ACAT1, ALDOA, MIF, PLIN3, COPS4, ETFA, ACTR10, ENO1, HPCAL1, PCBP1, EIF3J, MRPL18, HNRNPD, RPS6, AIMP2, RPS27A, PPP2R1A, RPS3, HSPA9, SNX6, OTUB1, RPL12, ATP5PD, AP2B1, PRMT1, TXNDC12, HADHB, ILKAP, HNRNPR, FLII, EIF3A, MGST3, PSMC5, ETHE1, PML, RARS1, ELOB, CCT7, TUFM, PABPC1, ERO1A, RPLP0, CCT3, GET3, PGP, RAN, HNRNPM, PCNA, NOP58, LDHA, EIF2A, PGAM1, CPNE1, RPL14, FLNB, ATP6V1A, ACSF2, GLRX2, UPP1, ANXA2, PRDX6, RPL10, HDGF, ECHDC1, PFAS, CCT8, SNU13, EIF3CL, DDX52, NAA15, SAFB2, MOB4, LMNA, ACTR3, RPS8, PRDX5, STRAP, CSTF2, PSMB8, GSR, GSTK1, UQCRC1, EPRS1

Column: NIHMS1515442-supplement-Sup_Table_1.xlsx-Raw_data_protein-Protein
Caption: reactivity in HLRCC cells leading to the quantification of 1170 cysteine residues (Fig. 2c, **Supplementary Dataset 1**)
Genes (1693): PPP6R1, G3BP1, NAA10, GNL1, FADD, TOM1, GPC1, SNRPA, PTMA, PDCD11, GAMT, MYEF2, PRDX3, SON, TKT, GALK1, RBM33, ORC2, TCEA1, ABCE1, HDGF, KRT86, POP1, NELFB, DTD1, TPT1, RCC1, ITPR2, SUPT6H, PDPR, MACF1, TNPO1, STAG2, PSMD6, ANXA5, CLINT1, TANC1, RIF1, RBM8A, CIAO2B, NUCB2, L1CAM, LAMA2, APC, UGDH, AAR2, RBBP7, PPP1R12A, AP1M1, MYL6, POP4, RAB13, RIC8A, CRYAB, CPT1C, CHERP, DDX49, PEA15, CRK, ALDOC, NUP62, NDRG3, POLR2G, TOP2B, ARF6, SRP72, HKDC1, NAF1, RAP1GDS1, NACA, RRS1, CHD1L, NCOA5, RFC2, MGST1, AATF, ACOT7, NPC2, FOXK1, KANK1, ITGAM, NUP43, TMED5, PLIN3, RFC4, RAD54L2, PCCA, SIL1, SPCS1, HSPA9, SMAD5, DPP9, HERC1, NUDT9, DDX17, PFDN6, CLPX, TPMT, GPX1, EIF3F, KCNQ2, NAA50, VAPB, SGTA, IREB2, LYRM7, CASP2, PACS1, VPS28, BABAM2, TTK, CIAO1, FBXO22, PPP4C, FCHO2, NFKB2, EIF1, NXN, SERPINE1, AVEN, DDB2, MSH6, XRCC5, LSM2, CDK12, POTEI, STIM1, PABPC1, SMC3, SIN3A, MCPH1, DHX29, MALT1, BASP1, CTR9, GAR1, NOC3L, LEO1, SEC63, DKC1, PEG10, MYO1A, PRDX6, POLK, TOP2A, LSM12, UPP1, DDX18, C6orf58, RBM28, PPIH, CLIC1, SAR1B, BRPF3, DDX1, UBTF, NOP58, OSBP, THOP1, IMPA1, NFKB1, IPO9, HCFC1, UBXN1, PRDX4, HMGB2, SAR1A, MCM3, TLN2, PLRG1, TAF1L, MTMR6, MAT2B, SRXN1, CMBL, AHCY, TICRR, DUT, KDM1A, CSNK2B, LMAN2, HSD17B10, TNS3, PSME2, PARP4, SF3B4, GMPR2, EIF3K, PUF60, EP300, RALA, TWF2, NOP2, MRE11, STUB1, API5, STAT3, COPB2, RP9, CASP8, CUL1, ELP1, RPA1, UBA6, CALR, NMT2, MED16, ERP44, P4HA2, RBM14, EXTL3, P3H1, ECI1, FUS, DNPH1, POLR2C, SUMO1, PCBP1, CYB5B, WDR55, SKIC8, MED1, SNX18, ACTL8, MTOR, BPNT1, PDPK1, MYL6B, ERO1A, C1orf116, MYOF, SF3B5, ILK, PTCD3, DDX47, DDX10, FANCI, BCAP31, NCBP1, MOGS, PALM2AKAP2, FMNL3, DENR, NSF, EIF3J, SPECC1L, RBM12, PARD6B, BAZ1B, SNX3, PTER, ZBTB1, ASH2L, PQBP1, BCAR1, AP2B1, DTX4, THOC1, XRN2, NAA38, USP9Y, EGFR, TYRP1, KRT8, MAP1S, APEH, HMGA1, ERP29, MGLL, RALB, PLOD1, DCXR, TERT, LBR, DOHH, GATD3, RAB1A, STRBP, PAIP2, SSBP1, FHL1, MTCL1, HGS, EEF1B2, SSRP1, ADK, GCC1, GPAT3, PHF13, PREP, ATOX1, CALD1, PPIC, GSTP1, FASTKD4, SCYL1, DPP7, COASY, TBCD, TRA2A, ELOC, PDE12, PKN2, SCRN1, CYCS, LIMA1, NOC2L, SMC1A, ILF3, AP2S1, CAPZB, PIMREG, TTC1, ACOT9, ASCC2, CDK9, DAPK1, RBM25, MAEA, FXR1, ARRB1, THYN1, ARPC2, GNS, TAP1, POLR2B, CRKL, AGO2, CAB39, RTN4, SENP3, COPS8, HEBP1, CBR3, BCAT2, TSG101, ORC4, ERAP2, PSMD8, DOCK7, NUBP2, GRN, NKAPL, ACAT1, EMC1, BLVRB, ADH5, PPIA, COPB1, LMAN1, KLC1, PDIA5, COPS6, EHD2, SRP54, SUGT1, ADNP, ASPH, HINT1, VPS4A, ALDH5A1, SF3A1, PSPC1, ERO1B, SPAG1, ZYX, GLDC, RNASEL, GIGYF2, SCLY, STX18, H2BC12L, ARAP1, VPS11, THADA, CDCA2, VPS25, MED18, NEURL1, PPP1CB, SYMPK, ACOX1, POLR2I, INTS11, RXFP1, CUL5, EHD1, PDCD6, LSM7, KIN, IDH3A, ATP5MG, BCCIP, EHD3, NOC4L, ARL6IP5, MTA2, HDDC2, MCM5, DDX50, BTAF1, TANC2, WDR33, SNX2, HYOU1, IVD, MCM7, CPSF6, RAB5C, TELO2, RING1, ATG7, LAMB3, UBE2K, HNRNPF, POLR1E, NUP50, GPC4, RIN1, RNF32, SPAG9, PLCH2, DCTN1, FAHD1, DBR1, BSN, SECISBP2L, MAP6, PLOD2, PARP1, NTPCR, RGS11, RRAS2, ARL8A, POLDIP3, GCN1, LPP, RBM5, FARP1, GYS1, PSMD3, CELF1, CRYBG2, MLLT11, NOL9, PATL1, ROCK2, TLN1, HSPB8, TAF1, PRKAG2, CCAR1, FAF1, ZW10, POTEE, NUTF2, MTDH, STAT6, PSMD2, WDR5, STAT1, PSMG1, MTAP, PRDX5, CALU, MCM2, YKT6, ROR1, PLOD3, PIN1, GTPBP4, RAB14, KHSRP, CHD5, NUDT21, GRWD1, KRT85, VDAC2, MDN1, TXNRD2, EIF3H, NOL6, GNPNAT1, WDFY4, RBM42, CRLF3, PURA, MYO1E, CHD9, TAF15, UHRF1, CSN2, PHAX, IL18, SRSF1, CDK7, RBBP9, NOLC1, ILF2, CSTF3, CSPP1, PNKP, VPS29, UTP20, SKP1, AP1B1, KAT7, SYNE2, RCN2, YLPM1, NCOR1, U2AF2, CENPU, NME2, PRDX1, STON2, DPY30, SPC24, ARCN1, GPAM, CSTF1, PRKRA, HNRNPK, CAPG, TXNRD1, ALDH18A1, HOGA1, RAD50, DSG2, UCHL5, RIPK1, CHD4, MOB1A, AIDA, CPSF3, LDHB, DERA, COPG1, HMMR, PAF1, ACSL4, XPO4, KPNB1, LMF2, ADPGK, PSMD4, RPE, TMED2, AAGAB, CAP2, NUP93, PPP1R2, RIOX2, IDH3B, SPEN, EEF1D, STRN4, MANF, CNOT3, SF3A3, PA2G4, PCBP2, VBP1, TTC28, SMG7, SNRPD3, CD59, SHC1, ACSF3, SRRM4, CCN6, UBE2Z, EEF1G, UCHL3, ANXA4, GANAB, EIPR1, IWS1, GPKOW, RFC3, ARFGEF1, MPHOSPH10, CLIC2, SNX27, DLD, PHGDH, FEN1, ALCAM, NUP88, ASH1L, RHOB, WDR43, GTF2I, JPT1, NUP54, STRN, LRWD1, STOM, FTO, RHOC, OLA1, U2SURP, TPR, DCDC2, NIT2, PUM1, SRSF7, VAV2, CDC42BPB, TOMM22, CBX3, OXSR1, ANLN, CARM1, DPP3, DAG1, ALDOA, AQR, DDOST, KRT83, ARL8B, PAFAH1B1, WDR26, MOCOS, SMTN, TWF1, NEXN, RBM7, CD2AP, PGK1, TAF6, COMT, TPD52L2, CEBPZ, SPC25, NQO2, PDXK, KIF2C, GID8, CPNE1, CSTF2, MAP3K20, BIRC6, GALNS, PEBP1, GNAI2, PFDN4, RBM4, PWP1, MPI, WDR87, DHX16, DDX21, CNPY3, DCD, SRSF5, ACSL3, ARF4, TRIOBP, PAX8, TPM4, G6PD, RBPJL, PLCB4, LAMC1, RSL24D1, SYK, PPM1G, HSPB1, HIBCH, CASP3, SRRM1, SF3B1, SNX1, EEF2, RAI14, LYN, AP4B1, PPP1R3A, MED9, ENSA, DDX56, PTK7, MYH9, RAB2A, LRBA, IPO7, LTN1, PI4KA, NSUN5, DDX42, SF3B2, CHMP5, CUL3, CPVL, CCT6A, PPP1CA, PRPS1, GNE, MAPK1, ACY1, DECR1, SDF2, WDR12, TECR, RALY, DEK, CDK1, PDS5B, TBL3, AHSA1, THOC3, TPD52, GALE, USP9X, EZH2, FLII, FAF2, WDR11, ZMAT1, SNX9, LUC7L, BST2, TXNL1, PNO1, TPP1, CNDP2, TIAL1, EPS8, SND1, TLR6, SRP19, NBEA, RBBP6, BIN1, RRP12, ISOC2, DDX24, NIT1, PROCR, RCC2, FLNA, ANXA2, UTP25, MYO6, CBX1, COX5A, DUS3L, MMP14, MYO15A, THOC2, ABI1, LLPH, NOP14, ETFB, TRIP6, ETHE1, SYNC, UBQLN2, EMG1, UBAP2, PPP2R1A, HADHB, CCNH, HUWE1, ITPRID2, CTCF, DEDD, VAPA, PRC1, PDZD2, EHMT2, CDK13, HNRNPD, HMGB1, UBA1, XPO1, TLL2, PRR5, KIF5B, CHMP7, NUMA1, PARD3, CNBP, PMVK, NUP85, VASP, RABL6, MEMO1, STK4, NRDC, MCM6, RAD21, ACLY, NRCAM, ABCD2, RPIA, LRP1B, ARL1, NIP7, ACTB, ILKAP, CRTAP, TRIM21, UMPS, GATD1, CSN3, AP3D1, PSME1, ZMPSTE24, PAWR, UBE2H, HDHD5, HNMT, FMNL2, PTGFRN, RRP7A, H2AX, SS18, ECPAS, MSH3, CKAP5, VDAC1, UTP11, MYLK, PRPF31, OGA, QDPR, H2AJ, TFAM, ORC3, RBM10, FKBP3, PRPF19, ATG5, KIF7, SNRPD2, BROX, PRPF3, SPART, STMN2, RFC5, HBS1L, PTH2, UXS1, GRSF1, IRS2, NUFIP2, NSUN2, ABCC5, ANK2, PRMT1, PHB1, PGM3, FBXO7, COPA, SAE1, PTK2, BCOR, TRIP12, ISOC1, PAXBP1, MYO1C, PTGR1, WDR3, PAIP1, RRM1, PDCL3, SAFB, RASA1, NRBP1, MTPN, RAB21, CREG1, NASP, EIF2D, EXOC2, PDIA4, SSU72, ARPC5, SLIRP, PGAM1, LAMA5, AIP, ERH, WDR1, POGZ, ADAR, KIF2A, TIPRL, EIF2A, CSRP1, GCC2, EDC4, APEX1, MYG1, CD81, GSX1, B3GALT4, SRPRA, DLG1, ITSN1, RAN, LMCD1, RNPS1, EPN1, SCRIB, GCDH, LAS1L, NELFA, BRD3, COTL1, PSIP1, AP3M1, BOC, DHX57, HM13, AHCTF1, VRK1, MTUS2, TFRC, GGA1, DNM2, NPLOC4, MCMBP, GPRC5A, MYH10, CPNE3, AP2A1, PPM1F, LMNB1, KDM3B, LDHA, ASNS, RBM47, RSF1, PPP6R3, TBCB, KRT84, NOP9, TTC3, TUFM, CEP57, DDX41, FNTA, CNOT1, MYH11, RHPN2, BRCC3, POLR2A, BAG3, PLPBP, LUZP1, CNN3, GSTK1, DDX3X, ANK3, HDHD3, EEF1A1, P3H2, PARN, CLPB, CDC23, ARPC3, ACTN4, GMPPB, ASB9, PPME1, DHX36, UBA5, ARL3, SRRM2, SCYL2, SKIC3, CNTN4, ANXA7, PGP, WNK1, ESYT1, ANXA3, HGD, SBDS, PPIB, PDS5A, TPM2, STAU1, TMOD3, AGFG1, IMMT, PFDN2, PELO, PTBP3, BPTF, MIF, INPPL1, CTBP2, VPS35, SRBD1, PRKDC, PDP1, ECI2, ERCC6, NHP2, GAA, RPN2, HDAC1, FHOD1, ADRM1, CUTA, ATRX, RAB1B, AGL, TBCA, FMR1, DDAH1, GSTT2, NMT1, ACOT2, SFPQ, PANK3, TMED9, TRIM28, HEXA, ZFR, NTF4, PAK1, ZC3H4, CNPY2, CHAF1B, PIR, WBP11, UACA, ESF1, CSE1L, RBBP5, EEA1, HNRNPL, PKD1, DFFA, SMC2, HADHA, CDC6, INF2, CBX5, MT1X, DDX5, UTP3, KLC2, EXOC3, FRYL, AKAP8, PDCD4, UBE4B, ABCB8, CKS1B, RAC1, DDTL, PYCR2, EXOC5, GBF1, RPRD2, CENPF, MT1H, GMPPA, EPDR1, DCTN4, UCHL1, RBPMS, PCNA, AIMP2, BAG5, TSFM, RASAL2, NLE1, CHD1, RB1, NUP98, IRGQ, PRG4, P4HB, CPSF2, GPC6, DDX52, UBE2O, ATG3, HNRNPM, TMC3, CHID1, HMGB3, NOSIP, MRTO4, SRC, LRCH4, NOP16, IFIT5, PPIL3, ATXN2, IDH3G, PGM1, TRMT1L, RPA2, PNPT1, HNRNPU, PHPT1, DHX30, PFDN5, APOL2, SRPK2, PHF20, PHB2, CDK6, STIM2, KTN1, SART3, ALYREF, RCL1, HSPA5, AIMP1, PMPCB, BRAT1, VPS45, DHX37, TBX2, ENAH, JMJD6, EBNA1BP2, HYPK, TTC27, MPRIP, WDR4, ELOB, ARF1, ZBED6, PPIP5K2, SF3A2, STK26, NPM3, RHEB, ABCF1, FKBP8, CPNE5, STRAP, CKS2, WDR36, NSA2, DBNL, CDC5L, QSOX2, DDX23, COPZ1, CDK2, SFXN1, PPIE, CLIC5, RBBP4, UFM1, PDIA6, XPO7, PI4KB, GNL3, CUL2, SET, ECH1, AKAP1, GNAI3, BUD31, HNF1B, ATP5PO, NUDC, IPO4, ERAP1, ARPC4, PPP4R1, HK2, IST1, STK10, RBP2, LRIG1, RAP1B, EIF3G, TRAP1, SLTM, COPS4, RBM27, USO1, PELP1, CLIP1, MGST3, IPO5, DDX20, SOAT1, REEP5, MTA1, WDR46, MT-CO2, DTX3L, MET, VDAC3, GSPT2, WDR81, BANF1, NVL, TRIP10, FHOD3, RUFY1, HSBP1, KCMF1, RRP15, EIF3I, LMNB2, MCCC2, RRBP1, MSH2, MAP4, MATR3, LAMC2, CIP2A, RHOA, GBP1, NQO1, GRB2, MAP1B, SMU1, MMS19, RPL14, SNX6, AP2M1, COPS5, PRR12, DCTD, TFG, EDF1, QKI, LSM1, AKAP9, SNX4, CCDC6, DRG1, ARMC9, WDHD1, CPSF7, GFM1, LSM4, HELLS, NAGK, RBM4B, UBE2I, EIF3A, IKBKB, EXOC1, ELAVL1, UQCRH, GNAS, DIS3, PEPD, H1-0, EIF3M, H2AZ1, HSDL2, MIPEP, HAT1, PABPC4, ACSL1, AXL, AKT2, DDX27, WDR82, HNRNPC, XRCC1, GFPT1, HDAC2, PLEC, RPP40, PEX19, PSMG2, FKBP4, RAC2, NBPF4, TRMT5, UBE2N, PPWD1, MORC2, MAGOHB, GIT1, CMC2, DNPEP, ACAA1, RO60, WFS1, ITPR3, ELP2, MED12, EXOC7, MVP, MBD3, SAA1, SLK, SYAP1, YAP1, VPS4B, G3BP2, MYCBP, SARNP, LRRC9, XRCC6, HIP1R, RAB10, PDIA3, TP53BP2, RBM39, LAMP2, NENF, S100A6, ANXA1, HERC4, ESRP1, SAFB2, MT-CYB, SRSF9, ANXA9, FDPS, OAS3, AGPS, SRRT, PRRC1, CLPP, MCM4, TMCO1, EDC3, FUBP3, ETFA, PSMD1, GMFB, WDR77, CDC42, LASP1, TPP2, ASCC3, DNM1L, ITPA, AMPD2, SYNPO, PNPO, EWSR1, ARMC8, TTC9C, TSR1, NPTN, NPM1, UFD1, ACACA, UBE2A, POLR1G, TOMM34, TPM3, MBD2, HNRNPR, BMS1, CTBP1, GSTO1, CLGN, FLNC, AK9, TES, ASAH1, FUBP1, POGLUT2, NRK, DRG2, NOL10, EIF3E, FLNB, MYO1B, DDB1, ENY2, MAGI1, GOPC, NUMB, DNMT1, PLCB3, UQCRC2, P3H4, ZMYM2, SCPEP1, XPOT, CSDE1, TSNAX, CD44, UAP1, PYGM, CUL4A, TSN, CAVIN2, BOP1, DDX6, HINT2, BOLA2, KIFBP, PHRF1, LARP1, SCFD1, SNW1, NAA35, XPO5, CDC16, DIDO1, ACADM, RPF1, PSME3, SMC4, ABI2, NCEH1, CCNB1, TRNT1, PAK2, THOC5, SREK1, LAMA3, SRP68, FAS, TIA1, GRHPR, DDX54, SP100, RBMX, TACO1, SNF8, EIF3B, MCTS1, MXRA5, VAT1, OGFR, PML, TIMM44, PIN4, SKIC2, HTT, DCP1A, GLRX5, SURF4, COPE, EFHD2, IDI1, CARF, RAC3, FKBP2, CORO7, GIPC1, AFF4, PTPRF, NUDT5, FBF1, MESD, SRPK1, H2AZ2, LIMS1, RPF2, AGRN, BTF3, TPM1, BCAS2, KRT38, NUCB1, RPP30, ACBD3, NAA15, ATXN10, ZPR1, MLX, P4HA1, MIA3, AGO1, FOCAD, CWC27, MOV10, PDCD5, PHC2, GRM6, NME1, TJP2, SUGP2, BZW1, RAB7A, OGT, PRDX2, BRD4, MT1G, NFS1, DCPS, LAMTOR5, RCN1, ADD1, DHFR, DR1, PBK, INTS7, GLRX3, ZFHX4, MT1A, SRP14, SYNM, RAI1, UCK2, PGM2, CHMP3, HMOX2, TPX2, CXCL9, NAMPT, ABR, TRA2B, GNA13, UPF1, STK25, HSPA8, CSK, DDX46, TNPO3, HK1, STRN3, OPTN, OVCA2, RNF40, ACTN1, NOMO2, NIPBL, SPTBN1, CAP1, CDC73, CRYM, SMYD2, RCOR1, SULT1A1, EHD4, LAMB1, IPO11, TBCE, CCN1, MOB1B, KRT37, HLTF, SUGP1, AP2A2, PARVA, NONO, BAG6, TIGAR, NDRG1, ANXA11, IDE, CLIC4, TTI1, YIF1B, PCNT, CNN2, NAT10, CENPE, PURB, VPS53, RPN1, SNX8, POLR2J, MYO1D, OAT, MAVS, KRT81, OSTF1, MCFD2, NAA25, CHP1, SNRPD1, LMNA, TRMT1, RBM19, IAH1, NUCKS1, YBX3, PGAM2, PTBP1, RECK, CBR1, TIAM2, AP3B1, ISG15, SMARCB1, MED15, C1QBP, GMDS, CLU, AP1G1, PUS7, ITSN2, TEX10, PPP1R13L, CNTRL, UQCRC1, LSM3, NNMT, RBM3, NMD3, CWC22, PRPS2, DHX15, SPECC1, SNX5, RAB9A, RSU1, TMX1, GLOD4, SUPT5H, LACTB, IGF2R, MYO9B, ZC3HC1, PYGB, STIP1, CUL4B, BUB3, AAK1, PHIP, PTPA, MAK16, PPP5C, GCSH, LYAR, CTH, CAND1, WDR6, APMAP, ABCF2, PPT1, PSMF1, TOP1, DHX9, XIRP1, MSTO1, GGH, U2AF1, NXF1, TFB2M, NBN, IVNS1ABP, SF3B3, COG5, NOP56, CDV3, RAP1A, EIF3L, OTUB1, DCTN2, EIF3D, UBR4, CKAP4, SULT1C2, NEK7, SEC13, RFC1, UTP18, ARFGEF2, PPID, BLMH, SRSF3, PTGES2, PSMD5, GLYR1, RTCB, CHD3, MMP17, HEXB, SIRPA, CDC37, GAK, PALLD, CLIC6, ATP6V1F, CPSF1, INTS5, HPRT1, KMT2C, DHX35, CTSA, ARF3, ELP3, MAP1A, TRIO, PPIF, UFL1, UBA3, ATP5PD, BRD2, P3H3, STK24, EXOC4
